Paper: PMC12288099
Gene lists read by software from the paper's tables and supplementary files (Rummagene). Names were converted to human gene symbols, whatever the organism studied; row order is not kept.

Column: HEM3-9-e70183-s002.xlsx-S3_-_variant_list-gene_name
Genes (17): ASXL1, CBL, CSF3R, DNMT3A, GNB1, IDH1, IDH2, JAK2, KRAS, NRAS, PPM1D, RUNX1, SF3B1, TET2, TP53, U2AF1, WT1
